Paper: PMC10727365 (part 1 of 5)
Gene lists read by software from the paper's tables and supplementary files (Rummagene). Names were converted to human gene symbols, whatever the organism studied; row order is not kept.

Column: pntd.0011803.s011.xlsx-Significant_DEG_in_Stage_1-Gene_Name
Caption: Figs 2A, and S3A, and **S1 File**  List of significant (padj <0.05) differentially expressed genes in Stage 1 r-HAT with their corresponding log2 fold change.(XLSX)  Click here for additional data file
Genes (2435): OR4K17, HTR1B, SNX30, RAMP3, PABIR3, SH3KBP1, IDUA, ATP2A1, SSH2, OLFML2A, TSLIG3A, ATG5, EZH1, ASXL2, CHPT1, OPRM1, DDX28, APOBEC4, OXSM, GK, ZBTB1, CDH26, CIBAR1, DDX5, MRPL28, ODR4, SYT2, GNAI3, CDS1, FTL, DPM1, GAL3ST2, SMARCB1, NKX2-5, KATNA1, BRCA2, CHRD, DUS4L, METTL22, MAP1LC3B, H3-3B, SLC2A7, SEPTIN9, ZNF740, ASIC3, APOC3, TRIP12, CCN5, TPBGL, DALRD3, TMEM119, MNX1, NT5DC1, UPK2, ZDHHC15, PDPN, SHANK3, SNW1, MSRB2, SRRM4, ITGAE, H3-3A, MEAK7, CCDC15, WDR91, NAGK, IPO8, UBE2D4, HNRNPD, NKIRAS1, TINF2, IL18RAP, RPS8, HLA-DQB1, TMEM62, H3C7, RAB31, C19orf53, CR1, ZNF80, ZNF665, RPL37A, FCN1, MISFA, ZNF211, DIO3, FBXO44, YWHAB, GASK1B, GCC1, PIH1D2, CDK4, SCARB2, ZBED3, CAPN12, PPP1R2, GMPR, ZNF627, NAA50, DUSP28, RPL14, GEMIN7, PTPRC, PDIA3, MAPKAPK5, RPS24, CASP4, ATOX1, PIM3, FLOT1, PTH, ADRA1A, TMEM161B, P2RX6, TNS4, PROX2, SHOC2, HGFAC, TLN1, LRRC41, BRI3BP, STXBP5L, STX10, RPL11, SEC14L6, ZFYVE19, ZACN, C19orf47, MSH3, MRPS22, PAPSS2, BCAS1, CDCA3, PALM2AKAP2, GALNT12, RAF1, UROS, PES1, SAMD11, POLE2, VSIG4, NXF3, HSPA13, CARD16, AGMO, ZFPM1, ZNF107, PAX2, CHRNB1, PPM1L, SPTA1, ELAVL1, OTUB1, LBP, TMEM97, C5orf34, SF3B5, ALKAL2, EIF1, TRIM21, NBPF8, MFSD2A, SELENOV, FCGR2C, PSMB9, POM121L2, ACAD9, PRELID1, SLC4A9, LIN28A, ENOX2, RAPGEF3, LHFPL5, BTG2, ARPC4, GALNT7, WDR1, RDH14, ZFX, PDZD4, ALG12, BTBD8, IL17RA, HEMGN, CYLD, TAF10, RNASEH2C, RAB5C, ITPA, SSTR1, MAP2K4, RANBP3L, SLC24A5, SLC43A1, PDLIM3, NDUFC1, FTSJ3, SF3A3, TRAM1, DERL3, CDHR4, GSN, BCAN, FANCD2OS, ENOSF1, SUGP2, GLIPR1L1, AZI2, CWC22, CLDN10, DDHD2, FAM131B, MEF2D, CDK5RAP2, NCR3, IRAK3, H2BC21, MBLAC1, ARL8B, ANGPTL6, WBP11, DDX53, TMCC3, CHM, GATC, SURF6, FMNL3, MED28, LDLRAD2, TLCD1, MRPL40, STAB1, H3-7, OR6N1, CRYBG1, HEXIM2, AHSA1, BPGM, IL16, XPO1, COA7, LAMA5, CHRNB2, NFILZ, TMEM106A, GNPNAT1, POLG, ZNF888, GNAS, MATN2, SFSWAP, ZNF592, PHKG1, IGFL4, SETD6, PTPN14, TESMIN, ZNF611, PPP1R13L, RAD54L2, LIPT2, C1QTNF7, OR1L6, H2AC16, ARHGAP36, ZNF746, NOP53, GPATCH8, PPP1R14A, CDC42BPG, PTGR3, TMPO, MBOAT4, KLHL14, PSMC1, ACTR3C, YIPF7, FOXN3, SRGN, LIN28B, UBXN11, GAD1, PPP4R3B, CLSPN, PHF11, PC, BCAS4, STK17B, DDIT3, FSHR, KAT2B, SARM1, POLG2, NKD1, DLG4, PCNP, SRP72, GLT1D1, MID2, CAT, EPB41L5, BTBD1, FARSB, GCA, SF1, MPP1, CPN2, SPMIP8, MAL, MCTP2, LCORL, RPS20, ERG28, LAMP2, SYDE1, TAF12, AGAP2, CREG2, PDCD2, ASB6, DAZAP2, SCAF1, OGFRL1, CCDC159, MAPK14, TGIF1, SLC7A3, GJD3, MALT1, FOXC2, CAB39, CA1, NCOR1, ACAP3, BRAP, S100A8, GTF3A, CYBB, CCDC110, RLN3, ALG3, TTC14, RPH3A, TAS2R42, B3GALT9, RBM45, ANXA1, CLEC9A, GVQW3, SLC5A2, ARAP2, HMGB2, SIM1, FRMPD3, PLEKHM1, CCL25, MEIS3, GPR135, NPIPB4, TTC3, RAD9A, PTPN12, KCNJ15, GABPB1, ACKR4, SIGLEC14, PSME3IP1, DHRS7, ZC3H12B, SAE1, HNRNPA3, UTS2B, ERMP1, RPS7, POU2F1, UGT2B11, AP1AR, FSIP2, ZNF703, POLR3H, RHCG, FUT8, KCTD2, XYLT1, PCGF3, RASA1, CIRSR, GPR12, NAV1, RB1CC1, SPDYE6, ST6GALNAC3, SEMA4A, WDFY2, KRTAP10-3, MARCHF8, TCN1, CES3, NUP153, SNN, NSD3, IFNLR1, GMPPA, PDLIM4, TAFA3, BLNK, KIF26B, NOP10, RNF212B, PIP4P1, GPD1, NCOR2, MSMP, BMP1, ATP5F1A, ACTA1, SSB, NOL8, SIL1, NUP62, MAPK1, FTH1, SLC25A35, CCDC196, SMIM19, DMBX1, RBM23, AFF3, LRRC3B, ZFP69, CLEC7A, SPEM3, UQCRC2, MYBL2, SHC3, SZT2, H2BC6, PRSS33, ATP5MK, EGR4, IFI16, NCKAP1L, CRNKL1, SHLD2, SLU7, SRSF2, RMND5B, UBFD1, SHFL, LY75, ANXA5, PA2G4, RPS2, TMEM41A, SLF1, SYK, H2BC8, RARRES1, MYD88, NRN1, KISS1R, BOLA1, EVPL, TXNL1, HERPUD1, GPSM3, NSD1, LDHD, PSTPIP2, SLFN14, MINDY4B, HECTD1, IPO9, ANKH, SP140, PTPRK, CTNS, SSR1, UNC50, RPLP0, LINGO4, FAN1, RNF175, PARP4, PRR29, CD33, GAPDH, TMED5, SND1, UBE2L6, ABCB8, ZNF277, BTBD6, CC2D2A, NMNAT2, NDUFB2, YPEL4, TGM7, ATP23, ATP2B1, ZSCAN32, INTS8, GABPA, ICAM1, FCGR2A, NMNAT3, RSPH3, PEX39, RPL13A, MED25, SIX3, YRDC, IMP3, SLC67A2, LRRC52, NDUFA3, BMP4, PKIG, ZNF33A, ASCC2, PRPF39, ESRRA, CRIP1, POLR3G, PAG1, B3GAT2, NT5DC2, MSANTD2, LRRK1, GPBAR1, CASP1, ACER1, XRCC5, ARMC5, WDR83, PKN1, F2RL2, PAX1, CROT, RPS14, LRRC34, DCAF13, SRSF9, LONP2, RNFT2, RAB44, CEP41, CNMD, BDKRB2, CARMIL3, PLGRKT, OR10AD1, MFAP2, PGRMC2, PDE4C, TTC33, PLN, GLS, KIAA1614, HCFC1R1, NFIC, ELK3, PIP4K2C, CTLA4, STX7, SLC37A2, CDC42, SMPDL3A, LILRA2, GPRIN1, METTL21A, SLC35A4, SLC2A3, TWIST2, SNX22, CXCL9, CNP, ASCL1, FIP1L1, MFAP1, WARS2, KDM7A, MAP3K15, SPCS2, NUCKS1, PHKA2, CLDN5, ABRAXAS1, USP35, KRT18, NHLH2, SPDYE5, ADD3, HMGCS2, POU2AF1, NTPCR, RPL21, PRR3, ACKR1, SELPLG, UBA5, PDE6C, DTNB, RER1, CCT8, ULBP1, CREB5, SEPTIN6, CHADL, ABI3BP, MIX23, CCDC152, PRR23C, MIER1, HDAC1, PRIMA1, SUPT20H, LRRC71, SYNE3, MRPS15, ACAT2, NLRP13, ZNF550, NEUROG2, AMIGO2, PTPRJ, RALGAPA2, MYL12A, SCNN1G, PANK2, GYG2, NHLH1, DNAJC3, KLHDC10, AKNA, TRIM58, CEACAM5, LIPJ, B4GALT3, RPS25, LSMEM2, CERS2, GRK6, H2BC4, ZNF140, RPS15A, MYL5, CCT5, DYRK4, LACTBL1, SYNPR, ELAVL3, CNOT8, ANKRD6, EME1, FCRLB, CNTD1, EMX1, ITIH2, NFE2L3, CACNB1, PLK1, POLR3E, ANGPT2, TMEM192, CIITA, LRRK2, ZFP28, THOC6, CEP95, AGA, ENPP7, DNAJC8, MPHOSPH8, PMS1, VPS53, LRIG1, SLAMF6, CD53, CIB2, ACTN4, ZMAT2, MRPS23, TCF7L2, LY9, KIF24, UPP2, CHRM3, FMOD, TMEM45A, THOC2, SLC30A6, TMEM168, H2BC7, POU4F2, RGS16, SLC1A4, AKAP5, PRDM15, KMT2B, H2BC18, ZNF768, APLN, TAP2, TPSB2, MEIS2, NUP54, SLC4A5, TMEM176A, RAC1, SEC14L4, H2BC9, NBPF20, PHF20L1, OR1S1, AIMP1, HM13, COX6C, GGACT, SEMA6C, HECW2, SAMD5, OR5AS1, PPAT, CCNC, PRRC2A, ATL1, ARMCX3, METTL14, ATP6V1E1, MROH8, LIN9, BST2, KCNH7, ITPR2, NAXE, GUF1, ZNF672, RAC2, LARP7, FKBP11, H1-2, SLC25A30, TLR6, SAP18, LGALS9, PPP1R27, EFCAB7, SHE, DCAF10, UROC1, CNPPD1, PELI1, RAB1A, LILRB4, KIF7, TRPC5, OAS2, MEF2A, ARG2, ATP1B3, TCP11L2, B2M, EXOSC6, AMD1, PITPNA, CDKN3, DOK5, PHGR1, YIPF1, MAP2K7, SELENBP1, THYN1, PLPP6, SPATA31C2, ACTB, EVX1, WRAP53, OTUD4, MNDA, GNB3, ZNF37A, LIPM, DRC12, NUFIP2, FAM184B, BNIP3, FAM186A, COPA, MYL3, SLC4A1, B3GNT9, AFG1L, ENO3, ANAPC11, PCNA, C13orf46, SLAMF7, TRIM59, GTF2H5, OXA1L, SMCHD1, MTNR1B, TIMM44, SMC1A, ALAD, CCNA1, MIER2, TFR2, CD44, RPS26, BSN, OR2AG1, FAM228B, UNC45A, ST13, KLC3, SRRM2, VSTM4, B3GALT4, POLR2L, AFAP1L2, MCAM, MTIF3, LLPH, NCAPD3, BBS1, UBAP1, MED1, TLDC2, SWI5, S100A9, THBS4, EIPR1, RPS3, PDXDC1, RHCE, NOSTRIN, TFAP2B, KLB, TMC6, TRIO, BBOF1, ZIK1, EMC10, NDUFAF3, MCMBP, CNNM3, SWT1, ASIC1, CMC1, GOLGB1, ZNF790, RPA3, ZNF865, TMEM223, CACNG2, MXD3, GAS2L2, HUWE1, SATL1, MEFV, IMP4, CEP15, BRIX1, IDH3G, EIF4G2, ATP8B1, HARS1, PSME2, CLCN5, RNF39, FAM222B, ARFGEF2, TRIM52, PRC1, TSPYL1, EOLA1, RXYLT1, NDUFA2, OR9I1, RTL10, GDF9, TMED1, IRX4, ATRIP, FCER1G, H2BC13, PIAS3, POMP, ORMDL1, SGCE, FCRL6, STARD10, EMG1, IKZF4, MEX3A, MFRP, ATG4A, TRIM11, IQGAP1, MAN1A1, KPNB1, VPS13C, SCAMP1, INMT, PRKAR1A, CHST15, RGS18, SYSRN, C9orf43, SP2, EIF4E3, RGS10, CCDC179, CMPK2, TNFSF10, SIK2, MED23, NAA40, ASIC2, ARHGEF38, CSNK1G2, TRARG1, LRRN3, WDR73, ZNF70, BHLHE22, PPP6R3, THAP6, OR56B4, CABP7, TATDN1, ATP5F1B, TSPAN11, GUCY2C, SPAG5, EIF2S2, CIP2A, EPHX2, FAM90A24, PHF19, MYL9, PLXDC2, MMACHC, HNRNPA2B1, SMIM43, PPP1R3C, SULF2, REM1, GMPPB, REST, OSBP2, CRB2, ARL13A, FBL, FOXRED1, LCNL1, SLAMF1, DOC2A, RIPK3, SPDYE1, OR9A4, COX7C, H1-3, TMEM131L, NUP85, PNN, PRKD3, SMC1B, FMO2, GPM6B, DOCK6, ATRX, RPS12, RO60, U2SURP, KCNA5, UCHL1, IKBKG, RUVBL1, PDZD11, CCR9, APEX2, CYP1A2, H2BC14, PRKAG3, CYP2R1, ANKRD28, SEC61A2, ARCN1, BMAL1, MALSU1, PIANP, TMX1, DNM1L, C20orf144, PPP5C, SLC2A13, C10orf71, ZNF585A, CNTFR, DELE1, TNFSF18, NFE2L2, ARHGAP15, FAM222A, DNAH14, DAO, PIAS1, POFUT4, SBSPON, TRIM22, UBE2E2, JUND, LGALS1, CDKL1, FANCL, RNF216, FOXN2, RPL8, ECH1, DIPK1A, S100A12, WNT5B, CSF2RB, MAGI3, CEP128, SVIL, LCTL, GSTA3, IGF2, HELZ, VEPH1, THUMPD1, RABEP2, CDC42EP1, CCDC107, UBR4, ZDHHC12, PPP2R3A, TSPAN18, ACSF2, USH1G, CPT2, SIRT6, SPARC, CCNYL1, TUBG1, MUC22, TSC22D1, ECM1, RETNLB, NELFB, PBK, ITGB2, MYO5B, AP4M1, APOBEC3G, ZNF134, H3C8, RPL37, FTSJ1, ASB10, THUMPD3, HLTF, CERK, PIP4K2A, UTP3, EEF2, RPL3L, SPON1, FER1L6, ATP5F1C, ATAD5, GBP5, LGALS4, OAZ1, MBD5, ZNF30, HCAR2, GOLGA1, IL17RC, OST4, ALG1, CAV3, FARP1, TMEM154, FADS2, FRAT1, ZNF575, MMP19, DNAAF2, ZNF670, KREMEN2, MOGAT2, SMG1, SEC14L2, POLR1H, DYSF, LYN, USP15, PRH2, HNRNPK, PRR14L, DCTN2, NR1D1, ZC3H8, CYP2E1, GPR18, HFE, GSR, PDCD1LG2, TIMM13, SETMAR, RPAIN, GPANK1, OGA, PCF11, HSF2, OSBPL2, GPR183, COXFA4, H2BC17, MIS18BP1, CIMIP2A, RIOK3, HPS4, SEPTIN4, KCNJ1, TGFB1, TMPPE, GMPR2, AZIN1, ACAT1, NUMBL, PLAC8L1, ATP6V1C2, GPR27, IRF4, TMSB4X, ZNF518A, CRTC3, FCHO2, LEAP2, RNF150, ADNP, GPR34, FBXO28, SLC39A6, DUSP9, RBM33, CIPC, TBL3, LARP4B, EEA1, TBL1X, RNF220, STIM1, IQCH, KIAA0040, THAP3, MGAM, MSN, ANXA2, KRTAP10-12, MAML1, NDUFA13, KCNC3, MS4A1, DOK6, AHCY, SPATA25, KIR2DS4, BAIAP2L2, PEX11B, SPRR2F, NRDE2, OR2V1, LPGAT1, TRAPPC12, HSBP1L1, EPSTI1, RPS27, ZNF121, HMGN5, SHB, RPS4X, SLC35D4, IFT38, MSL3, PSKH1, DDB1, RFC1, CD177, ECT2L, SEC22C, GPRIN3, CYFIP1, PEX12, ATP6V0E1, CHAC2, MIMS2, RPL28, PHEX, CLEC5A, SLK, LIPH, GADD45GIP1, UTP15, CD101, FGR, PRR19, PAH, LRIG3, SEL1L, SNX15, H1-4, RAD23A, FCGR1A, GID8, CELSR3, UBQLN4, UTP18, KLHL18, OSBPL5, FAM181B, CSPP1, LYG1, ACTMAP, CSGALNACT1, CFAP36, RHBDF2, MXRA5, MRPL47, PTP4A2, IK, CREB3, ADAMDEC1, ZNF248, COX15, TNFRSF19, AZGP1, SLC25A3, RAB8A, CALR, RAN, H3C15, RASSF4, ARHGDIB, EIF2S3B, TREM1, B3GNT4, LAMP1, HRH2, SERPING1, HMGA2, LRRC59, NGLY1, ZNF83, AQP11, SYNPO2L, PRIMPOL, ZNF69, YKT6, PHF3, MYH9, NOLC1, ICA1L, IPO7, SEC61B, HAO2, NHERF1, SIN3B, PRCP, RAB11FIP4, GZMA, STMN1, ANKRD39, FBXO17, OAF, NID1, EIF3K, FAM149B1, ZNF436, E2F1, SSR3, ADH4, UHMK1, MYO18A, TMPRSS4, KLRG1, IFI44L, DPF2, DNAH10, MARCHF3, URB2, KIF1C, ADAM17, SLFN5, PAQR4, KIF5A, CFAP77, DCBLD2, TMEM79, NEIL2, CD244, DYNLT2, CARM1, H3C11, ZFP82, BTBD18, NACAD, ITGA2, MAP3K13, BHLHE41, EIF2S3, NPRL3, TWNK, RNFT1, PXK, ZNF24, RFX5, NCBP1, ITM2B, ATAD1, FEN1, EMP1, PTCD1, CTDSPL2, ELOVL6, LGALS9C, BABAM2, LMF1, CXCR6, SLC5A7, UBA52, ZNF300, RAET1E, GPR17, ERVV-2, MTMR3, ZNF771, TLR8, RGS2, KLK1, SETX, PPP1R42, SP100, PODXL2, USP32, SRSF12, FAM3B, MACF1, PPIE, NOPCHAP1, PDIA4, TBC1D8, LRRFIP1, ZC3H14, PIGF, GSDMD, SCARA3, SAMD9, LYPD2, AKAP7, NFE2, SNAPIN, GOLGA8M, KCNK17, CD3G, MTBP, MTIF2, BBIP1, APEX1, RNF113A, HECTD4, SH3GLB1, CD302, PFN2, MR1, ALPK1, DHFR, DOCK2, NPIPB11, GBP1, SH3BGRL, SMAD9, CDC40, MRAS, SPATA31D1, KCNK10, SGF29, PCNT, HYOU1, NR2C2AP, CD274, C1orf122, RAB5B, PLA2G4C, NUDT11, SLC35B4, YBX1, EFHC1, ZNF354C, LIPK, GNL3L, TECPR1, CREBBP, KCNMB3, RDX, SHOX, NPAS4, ZBED11, SRP9, SLITRK1, KIN, MATCAP2, H4C4, RMDN1, SMURF1, CAPZA1, DNAJC14, HES7, TEFM, PLAG1, FPR1, SP140L, TMEM107, SLC6A13, ARX, CENPC, ITGA7, RPL10, NDUFB3, CCNO, C2orf69, CCDC18, PDE6A, IFT20, POMZP3, SMARCAL1, GARS1, RIOK2, SEPTIN3, NUGGC, TRIM73, NCAPH2, RBMX2, ITGB3, INPP5K, ROPN1B, TIMP1, CACYBP, ABI1, TSR1, LILRB1, KCNJ13, TIRAP, LYZ, SLC12A6, MMRN2, PSMA3, SMIM40, ATAD3C, GIMAP4, KYNU, HAX1, TCF20, TP53I11, COMMD2, P2RY11, DLX1, XXYLT1, CST3, TRABD2A, CAVIN1, TMEM44, LMTK3, XRN2, ONECUT1, GPS2, PNPT1, USP34, NAT8, OLIG2, THAP9, RPS15, SERP2, TMEM140, SLC22A12, PLPP5, CLEC2B, RBIS, WBP2NL, C11orf87, STUB1, TSPAN31, LYST, BRICD5, HNRNPA1, RPS3A, CD48, GAB4, USF3, PHC1, WIPI1, PLPPR2, RMND1, SHANK1, CDK2AP1, SEPTIN7, CNBP, ZRANB3, UQCC3, P2RY13, IGSF3, JMJD8, TFAP2D, SEC62, ACSM1, MRPS35, NOP9, RPL39, CYBA, PITX2, B9D1, PBXIP1, ERH, RPLP2, IL23A, IFT22, SPATA21, RABL2A, HBZ, ZFAND5, TTC7A, SIRPB2, SLC24A4, CTSS, NAALAD2, ASPHD1, EDF1, SRI, ZNF276, ARHGAP11B, DCLRE1C, OR51D1, COL6A6, C22orf15, SEMA4G, MCUB, NIT1, USP45, SNTA1, SNX10, METTL5, PREB, DLEU7, CLEC20A, BCAT1, ELF1, NR1H2, DNM2, ERVH48-1, NR3C2, GLOD5, HOXB4, C12orf76, CLEC4E, CSTF3, SAMD9L, B3GALT2, NUDT10, HAS1, SLC51A, H2BC10, CD86, RPL18A, DOCK10, ZBTB38, CABLES1, CCNDBP1, VAV1, SETD2, CCR3, PMCH, PLET1, ZNF324B, GBP2, SRPK2, PARP9, NDUFA6, COX20, LRRC39, IDH2, RBBP5, NAPA, ELP5, IFT46, AVPR1B, ZMYND11, FOXA2, MT-ND2, CRX, ADCY3, ETV4, HSPG2, NECAP2, DYNC2I2, SMARCC2, UBXN2B, TUBA3D, TM2D2, CX3CL1, RBBP4, HLA-C, ZFP30, ERP27, PEX2, ZNF263, RSPH9, HAPLN2, ZBTB11, SIRAL1, ZNF555, ANXA6, RPL23A, MGST2, EIF2AK1, MAGT1, SLC35A1, MLANA, TMEM126A, ARPC3, YIPF3, SIGLECL1, TPT1, ZC3H13, RUSC2, MARVELD3, CCDC191, GABBR1, MTRR, ELL2, KCNK15, PTCHD1, LAPTM5, CCAR1, SUN2, RPS28, POMGNT1, C2CD2, SLC60A1, FPR2, TRNAU1AP, PANX3, PAPOLA, POLR1C, VCAN, HEATR4, ANKRD61, BSCL2, PSMA7, GPR156, FBXL17, TMSB10, CREG1, PKD1L3, RFC5, TTYH3, ALPP, TCP11L1, SLC35F6, BMP10, RAET1G, BARX2, RND2, CD4, BTN3A1, UBE2L3, DDTL, TMEM184C, TVP23A, H2BC15, COMMD4, MAX, KIAA0232, NME6, ALDH9A1, NSF, LILRB2, TMEM214, ZBTB39, GTF3C3, TSNAX, HCAR3, SLA2, FCRL1, CHPF2, TCFL5, GTF2E2, RPL32, GINS3, H2BC26, PRMT9, MME, S100P, DNAAF9, MAK16, SMAD2, MLF2, TTR, SDCCAG8, GDPD2, SULT1B1, ZNF638, PPDPF, CKAP2, SULT1C4, APH1B, DHX29, NSA2, CEP55, LRRC8A, H3C2, GAPT, SDHA, JAK1, GNAI2, PPHLN1, FOXJ1, FYB1, C6orf89, MYO1G, AGBL3, TRIM23, CAPN3, DENND3, WNT1, MT-ND6, SURF2, ABHD1, SAT1, PFN1, ZMYND8, GLP2R, GPR137B, HSPA5, INHA, CASR, DGUOK, HEBP2, EIF3H, RILPL1, CXCL13, TMEM101, GOLGA6L2, PABPC1, E2F4, DLEC1, SYNC, TMEM198, MMGT1, UBE2J1, GSE1, FUCA2, CDC25A, PNPO, DRGX, SLC22A23, CLEC4D, PNP, DRC9, PHYKPL, AVIL, ATP8B4, ZDHHC22, RAB30, GRIA1, EMP2, C9orf72, SIRPB1, FCGR3B, NFYC, FCHO1, ALAS2, PLIN3, H2AC13, PSMA4, CLEC12A, RNF166, CEACAM7, DKC1, ACOXL, NCAPD2, SEPTIN2, SH3BP5L, PTDSS1, GPR141, GNG7, CYP17A1, EYS, EEF1B2, OR5K2, ATP6V0E2, TESK1, CEP83, SETD1B, HRH3, TMT1B, PPM1B, H2BC3, CAND1, FHIP2A, CYREN, IKZF3, SYT5, CDK5, TRERF1, KLHDC7B, PRPS1, OSGEPL1, MKI67, IAH1, SKP1, DNALI1, CD1B, PPP2R5A, ZNF497, ATF7IP, SNRPD1, KDELR3, JHY, H2BC11, COPZ2, PEX1, SLC6A2, FAM20C, SETBP1, HVCN1, LBX1, NMT2, UNG, DDX24, PRDX1, DTX4, ACE2, CDC23, IQSEC1, ALCAM, TRPA1, FAM131C, SHMT2, CYP11B2, ARK2C, TMEM50B, CYP3A5, SH3BGRL3, TMEM9B, ALDOC, HLA-E, KANSL1L, VAT1, PRICKLE3, NEUROG3, AURKB, PRDM1, TFB2M, S1PR5, RPL6, RPL9, PLA2G12B, PDE3B, LIX1, TLX3, AOAH, SPATA24, ZNF407, H6PD, SNX3, AHCYL2, AGK, EMC9, PHACTR4, TXNIP, KCNIP4, H4C9, TLR1, CETP, CLVS1, KCTD17, RFNG, CYP4A22, ACTG1, BRWD1, GANAB, MT-ATP8, SIAH1, ZNF124, MVP, CSDE1, GPALPP1, BLOC1S1, LIM2, QRSL1, ITGAL, HTR3C, SMTNL1, PSMC3IP, TPD52L2, TMEM278, ACSBG1, MTERF4, APOL6, MYOT, EVI2B, NRF1, DNASE1, ACTR1A, SAR1B, FKBP5, PDLIM1, XRCC1, CCDC73, SNX21, ULBP3, COX6B1, ASB8, ERI3, PPIL2, SOX11, CD79B, ARF4, MRPL49, CYB5R5, FLNA, POLR1G, UQCC6, OR6C75, FAM204A, SNAPC3, CD3E, GTPBP8, OSBPL8, H3C6, OPRD1, ZNF557, RPL4, GREP1, PLLP, TUBB6, CHPF, HMGXB3, G3BP2, RFC4, STARD4, SLC26A3, KDM1B, PTGR1, GHITM, ASF1A, TMEM220, MICALL1, RPS13, PKDREJ, IGFBP4, ZNF814, TLR4, GNG3, MTMR12, LCA5L, FXYD5, TMA16, MYL7, TMEM213, ZNF562, MRE11, HDAC8, XRCC4, PRKX, C1orf146, NUDT19, TRIR, CRLF3, WDR86, ZCCHC14, DTYMK, BTF3, DENND1C, DNAJC16, MEA1, CNGB1, CHGA, CCL4, CHEK2, TBX2, SUGP1, ZNF506, POP4, PPP2R5D, IFI6, SCNM1, EDA2R, TCHP, TBC1D1, TSPAN32, EBF1, CDKN2A, SCRT1, MCMDC2, CTNNB1, SMAD4, FZD9, METTL21C, PLCB2, KIF4B, ZNF701, LRATD1, SCN5A, LGALS3, MAP7D3, LRIG2, SLC26A8, A2M, HENMT1, NACA, INPP5D, KRAS, CCDC186, BCCIP, N4BP1, ZNF454, CDC50B, CNNM2, LRRC25, SAMD4A, MYBL1, TAS2R38, SOX14, BRF1, DRC8, AHCYL1, CDC37, EIF3F, G6PC1, EXOSC9, USP24, H2AC20, CD80, EP300, TASOR, GLT8D2, PSAP, NONO, DNAH11, TMEM14B, ILDR1, FCRLA, TFDP1, PUS10, TRAPPC4, ZSCAN31, TAOK2, HLA-DRA, ADAM28, RESF1, SLC14A1, TMCC2, KIF3B, LIPN, HNRNPC, MYT1, AIM2, AKIRIN2, ANG, SLC45A4, PZP, MEX3B, FXR1, SLC37A1, TBC1D22B, IMPG1, UGT2B28, KLHL8, PSPC1, KLHL38, CALHM3, NFKB1, SRP14, CLCC1, RPL35, RPS6KA2, HCLS1, ACTR2, EEF2KMT, TRAM2, USP9X, AFTPH, MMEL1, RLIG1, TMEM169, MRPL43, MTPN, PIGW, IL19, WDR6, E2F2, CTHRC1, HDAC6, PROSER1, NCK1, EHD3, MTHFD1, NOP16, TMEM95, GRPEL1, TNFRSF10C, PCYOX1, CAVIN2, SPIDR, LRRC19, EOMES, KCNS2, RPS18, MEGF9, DENND6A, NAALADL1, ATP1B1, RBM12B, SBNO1, TMEM50A, TSLIG3B, GUCY2F, PTRH2, ATP2B3, PYGL, FAM47C, NAT16, DNAJB14, SFTPD, UPF2, STARD3NL, C11orf21, GABRE, HSCB, RSPH10B, SF3B1, RAB8B, RPL19, HSPB8, EPB41, ABCA8, AMIGO1, SPP1, SMIM10L1, PPIL1, IL21, AFG3L2, ZNF385C, NGFR, IP6K2, CLRN1, CYSTM1, ZBTB20, CCDC61, EPHA1, H2BC12, CREB1, CD79A, CADM3, WDR55, ZNF48, RPL7, CLTC, RPL27, SLAMF9, RPSA, STOML1, ICA1, DUSP14, ITM2A, RIPOR2, MAPK7, ADAR, SRRD, MAN1C1, GFRA1, MLX, PCYOX1L, NEK6, RMC1, FAM217B, LILRA1, AGT, E2F3, SECISBP2, MANEA, S100A7A, NEIL3, PPWD1, LBR, TBC1D31, ZNF460, ATPAF2, NANOS3, PROB1, SCN3B, EPCIP, BMP6, MAPK10, POU2AF2, WWC3, ANPEP, ALDOB, RPL29, TAB3, CCNG1, GJA5, ZFHX3, REV3L, SELENOP, NIPSNAP3A, SUMF1, VAV3, AMPH, MYOM3, SLC10A1, DLX6, XPO6, PTGER2, HSP90AA1, PSEN2, S100A1, ARHGAP27, FTO, NUP210, ELFN2, PHC2, ZDHHC18, ETV7, LTB4R2, SPC24, KLF14, TKFC, HLA-B, UBE2Q1, HOGA1, TBC1D24, STX19, C1orf35, PDAP1, PRDX6, MAFK, TAPT1, COXFA4L2, NXPH4, LMNB1, EVA1C, H1-5, KDM5A, LARP1, FMO3, THOC7, MZB1, POLR2I, DHRS7C, TZMP1, VPS26C, DHRS1, ADAM21, TARS1, NLRP7, PPRC1, SHROOM4, SPATA31E1, ENDOG, PBLD, STARD5, CTRL, TPRG1, LRFN1, ABCA7, FAM161B, ZNF214, POC1B-GALNT4, LCP1, KLC1, GUK1, SELL, IGFBP5, FCF1, IRF2, METTL9, VIT, UQCRC1, RNASEL, SLC5A10, THRAP3, PINX1, TMEM263, DIRAS1, PKN3, SAP30, SSR2, SPEF2, CSDC2, CEACAM20, S100A3, EFCC1, BCORL1, PRELP, H3C12, H3C3, LCN2, CTAGE9, BHLHE40, AGPAT1, TERT, MCRS1, RPL23, DDI1, HAL, CSPG5, BOD1L1, MARK4, ZNF610, KCNH3, CA7, SLC38A5, DNAJC17, NT5DC4, SLC24A1, DHX57, SESN3, BBS2, UBE4B, DBNDD1, OGT, MRPS7, NDUFS1, ETNPPL, HCRTR1, ATP1B2, RAB11FIP5, NUMB, SLC22A16, RWDD2B, CLEC16A, CCDC39, RSL1D1, VGLL4, CCNI, PIK3R4, CCN6, PSMD7, RGMA, CDA, TBX4, ANKHD1, APOBEC3F, CCDC77, UTRN, CHST7, RASGRP1, SNX32, MORC3, GPR82, PARD6G, ARHGAP35, PGAM1, ORMDL2, LRRC38, KPNA1, C11orf65, KCTD13, PTPMT1, ACSL4, CERS5, CD74, SLC6A6, GJE1, CLUL1, ENTPD4, ACE, NIPSNAP3B, TRAPPC2, GPR150, NHSL2, IRAG2, SPDYE16, MTFR1, RNF20, ATP2B4, PGAP2, ZBED4, WDR5B, LGALS3BP, MAPRE2, LARS2, POLR2G, KNL1, TYW5, RAD17, HMGN4, PLTP, LILRA5, CD38, RD3L, PEX14, ELMOD1, RPL13, JCHAIN, TRIM14, MARCHF9, PKMYT1, TMEM183A, CBR3, RPL18, FAM32A, FAM111B, JPT1, ZNF850, CEP20, TSPYL5, STOM, HIF1AN, KLHDC4, PRPF38A, FILIP1L, PSMC4, UBB, MYO1E, WIPF3, AMMECR1
